Paper: PMC9115949
Gene lists read by software from the paper's tables and supplementary files (Rummagene). Names were converted to human gene symbols, whatever the organism studied; row order is not kept.

Column: 13073_2022_1055_MOESM7_ESM.xlsx-TCGA-Unnamed_1
Caption: genes associated with a higher cell-type abundance (Wilcoxon adjusted p < 0.05) (Additional file **7**)  Additional file 7: Table S6. Associations between main cell-type proportions and somatic mutations in TCGA
Genes (68): NBEA, PTEN, AHCTF1, BRD7, NUTM2F, IDH1, ARID2, FOXI1, TSC2, PIK3CA, RBM10, CTNNB1, ALMS1, AXIN1, TCEAL6, CCNA2, ALB, SPHK1, KRT10, NRDC, AR, CEP164, BAZ2A, KCTD20, CDKN2A, IL6ST, KCNN3, CELA1, VPS4B, HLA-DPB1, GJB1, ARID1A, KRT2, LFNG, ZNF512B, FZR1, APOB, KRTAP5-7, ATXN1, HNRNPL, COG2, BAP1, RB1, DNAJC28, AXDND1, NFE2L2, NUCB2, EEF1A1, JAK1, H6PD, DENND4B, RPS6KA3, TRIOBP, PDZD4, TCHH, TAF1B, CNGA3, PROSER3, FILIP1, RXRB, PARP1, PLA2G3, TNPO1, ADGRF1, CDC27, CREB3L3, DYRK1A, TP53

Column: 13073_2022_1055_MOESM4_ESM.xlsx-TCGA-Unnamed_1
Caption: the TCGA Liver Hepatocellular Carcinoma (TCGA-LIHC) cohort, consisting of 361 non-recurrent primary tumors and **4**  Additional file 4: Table S3. Bisque marker genes used for decomposition
Genes (398): DERL3, IL1B, GPR183, PLAC9, PLA2G5, EEF1A1, BIRC5, BACE2, GZMB, H3-3B, PPIA, HLA-DRB5, YBX1, HLA-DRB1, TNFAIP2, CYBB, MYLK, PYCARD, CD68, CXCL16, ACTA2, MS4A7, S100A11, HMOX1, TESC, LGMN, PPP1R14A, CST3, PHACTR1, PRDX4, GPX3, RASEF, HLA-E, CD69, TNFRSF12A, RGS2, CSRP2, TPM2, HEYL, SAMHD1, TACC1, FGB, SLC5A1, IER3, RAB3IP, RNASET2, RNASE6, MAP3K7CL, HLA-DPB1, CCL3L3, ATP6V1B2, MS4A6A, S100A4, TSC22D3, KRT8, ITGB8, CAVIN2, CENPW, CDKN3, MSRB3, FGG, ACTB, CYP2C8, PABPC1, CFP, A2M, MAFB, CDH1, TMSB10, CREM, RAMP2, PTTG1, PLD3, AXL, HLA-DRA, COX4I2, HLA-DQA1, CSTB, PTP4A3, MPEG1, SLC12A2, LGALS3, EPCAM, MFGE8, LIPA, MSR1, SOCS3, PTMA, PDLIM3, APOC3, NPC2, GPX1, MAD2L1, EIF1, TUBB, FCN1, TM4SF1, IRF8, FAU, JCHAIN, CD79A, LGALS9, FABP5, MYL9, MEF2C, PLEK, CLEC10A, CHST4, RGS10, PSAP, FCER1G, HLA-DPA1, HCLS1, BICC1, MYRF, SPINT2, KRT18, SFRP5, ANXA5, CCL4, FMNL2, COL1A2, ELF3, NOTCH3, TGFB1I1, CTSB, DCDC2, TPT1, PPFIBP1, HLA-B, TOP2A, VSIG4, HCK, FABP1, ZWINT, FTL, ADA2, SERPINA1, COL3A1, CCDC88A, C1orf162, SLC40A1, CAPG, SOX9, ANXA4, RBP4, LAPTM5, AP2A2, FOLR2, CLDN4, AMBP, PLAUR, CD9, TTR, ALDOB, YPEL5, PDGFRB, AKAP12, ITM2C, ADAP2, C3, CD3D, C5AR1, CLEC7A, ARHGDIB, NHERF2, CNN1, CXCL6, FCGRT, MS4A4A, LILRB4, TM4SF4, CTNND2, KLRB1, CXCL8, ANXA1, CST7, MRC1, CCL5, MFSD1, CD7, FRZB, LHFPL6, DMXL2, HSP90AA1, ID3, PECAM1, CRISPLD2, RGS5, AURKB, CENPF, CSRP1, FGFR2, DCN, AOAH, HLA-C, COTL1, NEXN, KRT19, CTSS, COL1A1, CD14, MYH11, S100A9, C1QA, FGR, HMGN2, MARCKS, LYN, FGL2, SPARC, CD86, SAT1, TNFSF13B, CD83, BGN, ARPC3, CDK1, ASAH1, SGK1, LPCAT2, FCRL5, HLA-DQA2, AIF1, HERPUD1, LYZ, ARPC1B, TK1, LILRB3, FLT1, COXFA4L2, FXYD2, IL32, TIMP3, CD163, CITED4, FCGR3A, SH3BGRL3, BASP1, TPI1, RAN, C1QC, ALOX5, GNG11, PLVAP, CYP3A5, RAB31, B2M, CSF1R, IFI27, ANXA13, ORM1, MAP1B, GZMA, BCL2A1, HCST, SARAF, MACROH2A1, MZB1, IGFBP5, IGSF6, CD2, CD59, H2AZ1, IL18, VAMP8, APOC1, THEMIS2, CXCR4, TUBA1B, MGP, IFITM3, COXFA4L3, NKG7, LY86, AMOTL2, GRN, PLN, PLPP1, TCF4, SRGN, HSPG2, SPARCL1, APOA2, RNF144B, LDB2, TMSB4X, CYP2B6, PPT1, TPM1, DNAJB1, SPP1, FCN3, PILRA, EPAS1, IGFBP7, PTPRB, TPP1, HMGB1, STMN1, SH3BGRL, CPVL, SLC1A3, LGALS1, MNDA, NUSAP1, HMGB2, STC1, IFI30, TYMP, KRT7, TNFRSF17, LINGO1, C1QB, GZMK, LY96, ALB, TAGLN, FOXS1, HLA-DQB1, HES1, CTSZ, GPNMB, CYRIA, HLA-DMA, SLC11A1, TACSTD2, INSR, SLC8A1, SEPTIN4, LMOD1, DEFB1, HSPA8, NLRP3, LST1, CLDN1, GAPDH, RGS1, PTPRE, APOH, SSR4, ITGAX, CD74, EPB41L3, EMP1, FKBP11, MUC6, PGF, CD24, SYK, GLUL, CKS1B, GNLY, TYROBP, IL7R, FPR1, CD52, CPS1, CSTA, PTPRC, SPRY1, CALD1, CLDN10, COL4A2, AP1S2, LGALS2, RBP7, PRKG1, TGFBI, CRYAB, DNASE1L3, HLA-A, PKHD1, TBXAS1, VWF, H4C3, CP, FCGR2A, PMEPA1, HLA-DMB, CTSD, MARCHF1, POU2F2, WNK2, CTSH, COL6A2, APOA1, BTG1, GSTP1, G0S2, HP, FTH1, RRM2, C1orf54, TPPP3, DSTN, UBE2C, LILRB2

Column: 13073_2022_1055_MOESM4_ESM.xlsx-TCGA-Unnamed_2
Caption: the TCGA Liver Hepatocellular Carcinoma (TCGA-LIHC) cohort, consisting of 361 non-recurrent primary tumors and **4**  Additional file 4: Table S3. Bisque marker genes used for decomposition
Genes (400): CD163, PLAC9, CFP, SYK, APOH, PGF, CD79A, H2AZ1, CD7, PDLIM3, LILRB2, PABPC1, PPT1, SPARC, ACTB, CYP2B6, H4C3, EPCAM, IFI27, S100A11, LGALS2, MFSD1, MAFB, CYP3A5, B2M, GPX1, HMGN2, HLA-DRA, ANXA5, GAPDH, HLA-B, DERL3, CLEC10A, MUC6, CTNND2, HLA-DRB1, SEPTIN4, PYCARD, IL18, FCGR3A, MAP3K7CL, SOD2, ALB, KRT7, NLRP3, THEMIS2, PILRA, STC1, COL6A2, LINGO1, ADAP2, SPP1, HLA-DQA1, HP, HLA-DMA, CD3D, FABP1, CLDN1, SLC8A1, ASAH1, HSPA8, CD69, LYZ, UBE2C, PPFIBP1, AOAH, TPM1, FGFR2, PLAUR, CST7, SERPINA1, SH3BGRL, NOTCH3, MPEG1, TUBB, AXL, EMP1, C1orf54, HERPUD1, ANXA13, FGL2, HLA-C, CD52, CDK1, TESC, CDH1, IGSF6, CAVIN2, TOP2A, GPR183, SAT1, BICC1, HEYL, SARAF, AMBP, GRN, LGALS3, LMOD1, ITGB8, GZMA, MAD2L1, ARPC3, ORM1, IGFBP5, CREM, FTL, TPI1, COXFA4L3, FCRL5, SLC5A1, NHERF2, MRC1, SFRP5, CKS1B, S100A4, CD14, CD59, LIPA, COL1A1, LYN, GLUL, HCK, NUSAP1, FOLR2, GNG11, CXCL16, ANXA4, RNASE6, CLEC7A, PPIA, LGALS1, CD24, PLPP1, STMN1, AURKB, RGS10, WNK2, TSC22D3, FCGRT, CD68, CRYAB, ARHGDIB, CD86, RGS1, TNFSF13B, DCDC2, SOX9, TGFBI, HLA-DQB1, MYH11, CD74, CCL3L3, TPPP3, SPINT2, ANXA1, C1orf162, HLA-A, PHACTR1, HLA-DQA2, MSRB3, CST3, RNASET2, HCST, TM4SF1, HLA-DPA1, COX4I2, AIF1, FCGR2A, CSRP2, LPCAT2, MGP, FGB, CLDN10, RAMP2, KLRB1, MS4A6A, BCL2A1, SLC11A1, FABP5, GPX3, BIRC5, SOCS3, RAB31, IL1B, HMGB1, DNASE1L3, GZMK, LST1, HLA-DMB, BACE2, TK1, HLA-DRB5, C1QB, ELF3, IRF8, CPS1, LDB2, COL1A2, A2M, TUBA1B, RRM2, FMNL2, CENPF, FKBP11, RAB3IP, C3, HLA-E, TNFRSF12A, IL32, PRDX4, MZB1, TPT1, COTL1, APOC3, TACC1, KRT18, AMOTL2, ID3, SLC40A1, TGFB1I1, CHST4, FTH1, RGS2, NEXN, TMSB4X, AKAP12, CTSD, TNFRSF17, FOXS1, LHFPL6, LGMN, HLA-DPB1, EPB41L3, PTPRC, CTSB, ARPC1B, HES1, TAGLN, CDKN3, PTMA, TM4SF4, SPRY1, CSTA, TACSTD2, MEF2C, ZWINT, C5AR1, ATP6V1B2, COL3A1, FCN3, GZMB, APOC1, POU2F2, IFI30, VSIG4, TIMP3, CD9, MYRF, FRZB, CRISPLD2, CENPW, TCF4, TTR, CLDN4, VWF, SPARCL1, C1QC, LY96, INSR, RBP7, FAU, DNAJB1, SGK1, PLN, PTPRB, PTPRE, DMXL2, TPM2, LILRB3, YPEL5, TBXAS1, MSR1, FGR, MYL9, HSPG2, SH3BGRL3, CTSH, RASEF, MFGE8, PMEPA1, NCOR2, LAPTM5, ITM2C, FGG, JCHAIN, PTP4A3, PTTG1, MARCHF1, CP, AP1S2, MS4A7, CYRIA, RGS5, CD83, CAPG, CSTB, CYP2C8, IGFBP7, RNF144B, FXYD2, LILRB4, PLVAP, EIF1, PPP1R14A, PECAM1, MS4A4A, MACROH2A1, CD2, COL4A2, CITED4, PLD3, CNN1, NPC2, LGALS9, DSTN, TMSB10, IFITM3, ACTA2, CTSS, MNDA, PSAP, BGN, CCL4, CPVL, GPNMB, BASP1, CXCL8, PKHD1, IER3, HMOX1, SLC12A2, CCL5, BTG1, CCDC88A, HCLS1, AP2A2, PLEK, MYLK, PDGFRB, YBX1, CXCL6, GNLY, SSR4, DCN, VAMP8, H3-3B, EPAS1, S100A9, ALOX5, HMGB2, CSRP1, SAMHD1, RAN, CSF1R, TYMP, APOA2, CTSZ, APOA1, ALDOB, CALD1, EEF1A1, ITGAX, G0S2, MARCKS, C1QA, FPR1, FLT1, TPP1, SLC1A3, RBP4, LY86, FCER1G, PLA2G5, ADA2, KRT8, KRT19, TYROBP, DEFB1, GSTP1, IL7R, TNFAIP2, COXFA4L2, SRGN, MAP1B, HSP90AA1, CXCR4, CYBB, NKG7, FCN1, PRKG1

Column: 13073_2022_1055_MOESM4_ESM.xlsx-LCI-Unnamed_1; 13073_2022_1055_MOESM4_ESM.xlsx-LCI-Unnamed_2
Caption: the TCGA Liver Hepatocellular Carcinoma (TCGA-LIHC) cohort, consisting of 361 non-recurrent primary tumors and **4**  Additional file 4: Table S3. Bisque marker genes used for decomposition
Genes (294): TF, PLG, FCER1G, SEPTIN4, LHFPL6, STC1, APOA2, RAN, FGB, MYO1B, GPX1, ZBTB20, FGG, TTR, CD74, SORBS2, CYP3A4, SDS, MT2A, NNMT, NOTCH3, TSC22D3, FN1, PEBP1, IFI27, AHSG, ORM1, TAGLN, DCXR, HLA-DQB1, AKAP12, TPM2, PTPRC, AGXT, FTCD, ALDOB, CFH, HAL, POU2AF1, SPCS3, CYB5A, H3-3B, APOC1, PRDX4, SPCS2, TNFRSF17, ACTB, GAPDH, APOC3, CYP2C9, S100A4, F12, DNAJB9, CST7, PLN, HPX, TM4SF1, LGALS1, SLC7A2, RGS5, PPFIBP1, FGGY, IGFBP5, SERPINA1, SAT1, TGFB1I1, CYP2E1, RGS1, CCL5, HMGN2, MLXIPL, CKS1B, JCHAIN, FTH1, CDK1, SSR4, SOCS3, TM4SF4, NSUN6, APOA1, HERPUD1, NUSAP1, CRISPLD2, HLA-DRA, CD52, XBP1, PDLIM3, ANXA4, LDB2, TUBA1B, SLC27A2, ZBTB16, KRT18, TAT, SULT2A1, MZB1, PDE3B, CDKN3, RRM2, EMP1, DEFB1, MAP1B, SERPINE1, TNFRSF12A, COL1A1, SERPINC1, PMEPA1, NHERF2, ITIH3, MGP, CTNND2, ANXA1, SPARC, HMGB1, CST3, HP, KLRB1, PCK1, NKG7, TK1, VWF, ZC3H13, PCSK6, MEF2C, SPARCL1, HLA-C, PPARGC1A, DNASE1L3, HPD, APOE, AMBP, EPAS1, C6, CSRP1, FXYD2, EHBP1, FGFR2, KNG1, PDGFRB, ACSL1, AIF1, H2AZ1, BICC1, GPX3, BGN, CPS1, HMGB2, HSP90B1, INSR, CREM, FGL1, CLDN4, SRGN, CD69, MAT1A, SSR3, TACC1, COL3A1, MAP3K7CL, ASGR1, FKBP11, ALB, TPM1, HES1, POR, TUBB, APOB, ELF3, PRKG1, GNLY, AZGP1, PTPRB, ABCB11, PLPP1, ADIRF, HLA-DPB1, FTL, TSHZ2, KRT8, BACE2, HLA-DQA1, CD79A, PPIA, CD9, BAAT, HSP90AA1, MYDGF, RORA, GPHN, SFRP5, MYH11, SPP1, SPRY1, PTTG1, IGFBP1, RARRES2, CXCL6, COL1A2, AFM, IFITM3, H4C3, HLA-B, VTN, GSTA1, PLVAP, IGFBP7, MYL9, CYP2B6, ADH1B, SDF2L1, CLU, FCN3, CP, FGA, CYP2C8, GNG11, LONP2, PLA2G5, A2M, KRT7, MUC6, TDO2, ACTA2, LEPR, TIMP3, CYP3A5, CD59, C1QA, DNAAF1, IL32, HLA-A, COL6A2, PAH, ZWINT, CREB3L2, TESC, HLA-DRB1, ALDH1L1, TOP2A, CLDN1, CAVIN2, PSD3, GNG7, FKBP5, MANF, CSRP2, MFGE8, ITM2C, RBP4, TPI1, DSTN, SLC12A2, TPPP3, APOH, HLA-DPA1, B2M, CNN1, TCF4, C4BPA, RAMP2, HGD, CENPF, CD27, MT1E, FKBP2, FLT1, COL4A2, STMN1, TYROBP, EEF1A1, C1QB, PECAM1, HSPG2, TACSTD2, CCL4, PTMA, BIRC5, PGF, MYLK, IL7R, KRT19, CXCR4, PTP4A3, LMOD1, FRZB, CALD1, F5, COXFA4L2, DST, GC, FABP1, CRYAB, PIM2, ELL2
